Paper: PMC8202883
Source: Rummagene, which extracts columns of genes from supplementary tables. Genes are given as human symbols even where the study used another organism, and not in the table's order.

Column: aging-13-203040-s003.docx-0-Unnamed_0
Caption: upregulated and 48 downregulated were identified (adjusted P value < 0.05, FC > 1.5; **Supplementary Table 2**)
Genes (138): ABCA8, ABCB1, ABCC9, ACADL, ACE2, ADAMTS9, ADRA1A, AGBL1, ALAS2, ANGPT2, ANK2, ANKRD1, ANKRD22, ANKRD28, ANKRD36, ANKRD36B, AREG, ASPN, BCHE, BICC1, BIRC3, BPIFA1, BPIFB1, BTNL9, C5, CA1, CA4, CCDC141, CCDC80, CD69, CFAP276, CFAP69, CFH, CHIT1, CPA3, CSF3R, CXCL9, DCLK1, DDX3Y, DLG2, ECM2, EIF1AY, ENPP2, EPHA3, EPHA4, ESM1, FAM171B, FAM184A, FAP, FCN3, FGF7, GBP5, GEM, GPR146, HAS2, HBB, HIF3A, HIVEP1, HIVEP2, HMCN1, HSPH1, IFI44L, IGF1, IL13RA2, INHBA, ITGA2, ITGB3, ITGB6, KDM5D, KLHL4, LCN2, LILRA2, LRRC17, LRRC32, LRRN4, LTBP1, LUC7L3, MACC1, MATN2, MEDAG, MME, MS4A15, MSMB, NHERF2, NKD1, NR1D2, NT5E, OGN, PAMR1, PDE1A, PDE3A, PDE7B, PDGFD, PI15, PLAC8, POSTN, PTGS2, PTPN13, RAMP2, RASGRP1, RGS1, RGS5, RNASE2, RPS4Y1, RSPO3, S100A12, S100A3, S100A8, S100A9, SAA1, SAA2, SECISBP2L, SELE, SEMA3D, SERPINE2, SFRP2, SLC6A4, SLC7A2, SLCO4A1, SOSTDC1, SULF1, TBX3, TDO2, THY1, TM4SF18, TMEM100, TSHZ2, TTN, USP9Y, UTY, VCAM1, VIPR1, WEE1, WIF1, XAF1, ZFY, ZNF385D, ZNF521
